Paper: PMC10254037
Gene lists read by software from the paper's tables and supplementary files (Rummagene). Names were converted to human gene symbols, whatever the organism studied; row order is not kept.

Column: ijms-24-09459.nxml--Ensembl_ID
Caption: in 10 and 53 genes, respectively, was the statistical difference significant (p-value < 0.005) (**Table 1**)  The list of the mostly upregulated and downregulated genes expressed in loricrin keratoderma patientsENSG00000197915ENSG00000237330ENSG00000163202ENSG00000182261ENSG00000197588ENSG00000070388ENSG00000188100ENSG00000171403ENSG00000183760ENSG00000204539ENSG00000161634ENSG00000110484ENSG00000159763ENSG00000124935ENSG00000171345ENSG00000271480ENSG00000176485ENSG00000141750ENSG00000112379ENSG00000175274ENSG00000123689ENSG00000164626ENSG00000166819ENSG00000158186ENSG00000113758ENSG00000169432ENSG00000094755ENSG00000177685ENSG00000116039ENSG00000168490ENSG00000137673ENSG00000253304ENSG00000102524ENSG00000214128ENSG00000214029ENSG00000105136ENSG00000142227ENSG00000032444ENSG00000053438ENSG00000117115ENSG00000182175ENSG00000196482ENSG00000149090ENSG00000174348ENSG00000232629ENSG00000181092ENSG00000181885ENSG00000269834ENSG00000135447ENSG00000112936ENSG00000132975ENSG00000082014ENSG00000153551ENSG00000172551ENSG00000122884ENSG00000130600ENSG00000170323ENSG00000131686ENSG00000125730ENSG00000167676ENSG00000073849ENSG00000182253ENSG00000198502
Genes (59): RGMA, C3, ATP6V1B1, TMEM213, CMTM7, FABP4, PIP, SCN9A, CLDN7, PNPLA6, CRACR2B, SMARCD3, CA6, HRNR, SCGB2A2, ST6GAL1, GPR12, FGF22, STAC2, G0S2, DBN1, RNF223, MMP7, GABRP, CDSN, ESRRG, FAM25A, PHYHIP, TP53I11, MRAS, ADIPOQ, KRT9, SYNM, MUCL1, NNAT, LCE3D, NLRP10, P4HA1, DCD, PLAAT3, PODN, TMEM200B, HLA-DRB5, KRT19, ZNF419, KCNK5, ZNF891, EMP3, PLIN4, PPP1R1A, ARFGEF3, TNFSF13B, HLA-DQB2, C7, ACP7, PLIN1, SCGB1D2, PADI2, PAMR1

Column: ijms-24-09459.pdf-0-Symbols; ijms-24-09459.pdf-0-Ensembl_ID
Genes (21): LCE3D, G0S2, NLRP10, KCNK5, CDSN, HRNR, DCD, ACP7, PIP, SCGB2A2, KRT19, PLAAT3, PLIN1, FAM25A, KRT9, SCGB1D2, FGF22, ARFGEF3, TP53I11, STAC2, RNF223

Column: ijms-24-09459.pdf-1-Unnamed_0; ijms-24-09459.pdf-1-Unnamed_2
Genes (38): C3, GPR12, ZNF891, CA6, PHYHIP, FABP4, GABRP, PLIN4, ESRRG, CMTM7, TMEM200B, PPP1R1A, RGMA, ADIPOQ, NNAT, HLA-DQB2, EMP3, ZNF419, PAMR1, PODN, PADI2, P4HA1, ATP6V1B1, MRAS, MUCL1, SMARCD3, SYNM, PNPLA6, HLA-DRB5, C7, TMEM213, CLDN7, SCN9A, MMP7, DBN1, TNFSF13B, CRACR2B, ST6GAL1
